Paper: PMC4786758
Gene lists read by software from the paper's tables and supplementary files (Rummagene). Names were converted to human gene symbols, whatever the organism studied; row order is not kept.

Column: main.nxml--Gene_target
Caption: The twelve miRNA regulate 27 genes (**Table 1**)  The target genes of miRNAPTENCCND1PDK1PIK3R3EGFRILK
Genes (8): APC, GSK3B, NRAS, PIK3R3, SOS2, TCF4, TCF7L1, TP53

Column: main.nxml--Unnamed_3
Caption: The twelve miRNA regulate 27 genes (**Table 1**)  The target genes of miRNAPTENCCND1PDK1PIK3R3EGFRILK
Genes (8): AKT3, NRAS, PIK3CB, PIK3R1, RAF1, SOS1, SOS2, TCF4

Column: main.nxml--Unnamed_4
Caption: The twelve miRNA regulate 27 genes (**Table 1**)  The target genes of miRNAPTENCCND1PDK1PIK3R3EGFRILK
Genes (6): APC, EGFR, PIK3CA, PIK3CB, PTEN, TCF4

Column: main.nxml--Unnamed_5
Caption: The twelve miRNA regulate 27 genes (**Table 1**)  The target genes of miRNAPTENCCND1PDK1PIK3R3EGFRILK
Genes (6): APC, CDH1, KRAS, MAP2K1, PIK3CB, PIK3R3

Column: main.nxml--Unnamed_6
Caption: The twelve miRNA regulate 27 genes (**Table 1**)  The target genes of miRNAPTENCCND1PDK1PIK3R3EGFRILK
Genes (6): CTNNB1, KRAS, MAPK1, PIK3CB, PIK3R3, SOS1

Column: main.nxml--Unnamed_7
Caption: The twelve miRNA regulate 27 genes (**Table 1**)  The target genes of miRNAPTENCCND1PDK1PIK3R3EGFRILK
Genes (6): CCND1, EGFR, ILK, PDK1, PIK3R3, PTEN
